Paper: PMC12591485
Gene lists read by software from the paper's tables and supplementary files (Rummagene). Names were converted to human gene symbols, whatever the organism studied; row order is not kept.

Column: ppat.1013626.s006.xlsx-U2OS_Sne_SneRING_vs_U2OS_Sne-Gene_names
Genes (315): ABCD3 ABHD12 AFG3L2 AGK AHCY AIMP2 AMIGO2 ANXA2 ASPH ATAD3A ATAD3B ATP1A1 ATP1B1 ATP1B3 ATP5F1A ATP5F1B ATP5F1C ATP5PB ATP5PD ATP5PF ATP5PO B2M B3GAT3 BAG2 BCAP29 BCAP31 BCAS2 BSG C6orf120 CANT1 CANX CAV1 CCPG1 CCT2 CCT3 CCT5 CCT6A CCT7 CCT8 CD44 CD70 CDK1 CHCHD3 CHCHD6 CHP1 CISD1 CKAP4 CLN6 CLPTM1L CLTC COA3 COPE COX4I1 COX5A COX5B COX6A1 COX7A2 COX7C COXFA4 CRYAB CSE1L CSNK1G2 CSNK2A1 CSNK2B CYC1 DDX23 DDX39A DDX5 DHRS2 DNAJA1 DNAJA2 DNAJC11 DPY19L1 DRG1 EBP EEF1A1 EEF1B2 EEF1D EEF1G EEF2 EIF1AX EIF3B EIF3E EIF3F EIF3H EIF3K EIF3L EIF3M EIF4A1 EIF5 ELOVL1 EMD ENDOD1 EPHA2 ERLIN1 ERLIN2 EXOG EXTL2 FADS2 FAM20B FAR1 FBL FLNC FLOT1 FSCN1 FUT8 G3BP1 G3BP2 GALNT16 GALNT2 GAPDH GLCE GOLGB1 GOLIM4 GOLM1 GOLM2 GPAA1 GPAT3 GPX8 GSTP1 HACD3 HADHA HADHB HDAC1 HNRNPH3 HNRNPM HRH1 HS2ST1 HSD17B11 HSP90AA1 HSP90AB1 HSPA5 HSPA6 HSPA8 HSPB1 HSPH1 IARS1 IMPDH2 ITGA3 ITGB1 KPNB1 KTN1 LAMTOR5 LBR LETMD1 LMNB1 LMO7 LRRC59 MAGEA1 MGAT1 MGAT2 MGST3 MPHOSPH10 MT-ATP6 MT-CO2 MTX2 MYO1B NACA NDUFA6 NDUFA8 NDUFA9 NDUFB10 NDUFB11 NDUFB4 NDUFB5 NDUFB9 NDUFC2 NDUFS1 NDUFS2 NDUFS4 NDUFS6 NIPSNAP1 NONO NUDT21 OCIAD2 P4HB PAF1 PARD3 PCBP1 PEX3 PFKP PHB1 PHB2 PHGDH PIGK PIGS PIGT PIGU PIP4P1 PKM PLAU PLGRKT PPIA PPIB PPP1CA PPP1CB PRDX1 PRKDC PRPF6 PSMA5 PSMC1 PSMC2 PSMC3 PSMC5 PSMD2 PSMD6 PTBP1 PUF60 PYCR3 QARS1 QSOX2 RAB10 RAB6A RAC1 RACK1 RALY RAN RANBP1 RAP1A RBM14 RBM25 RCN1 RDH11 RER1 RPLP0 RPN1 RPN2 RRP12 S100A11 SAFB SAMM50 SCAF11 SCD5 SEC22B SEC61A1 SEC61B SEC62 SEMA7A SERPINH1 SF3B3 SGPL1 SLC16A1 SLC25A3 SLC25A5 SLC29A1 SLC2A1 SLC30A1 SLC30A5 SLC30A7 SLC38A2 SLC39A10 SLC39A14 SLC39A6 SLC39A7 SLC39A9 SLC3A2 SLTM SNAP23 SNRNP200 SNRNP40 SNRPE SNU13 SOAT1 SPCS1 SPCS2 SPCS3 SQSTM1 SSR4 STEAP3 STOM STOML2 STT3A STUB1 STX12 STX8 SUN1 TAF15 TARDBP TCP1 TECR THY1 TM9SF2 TM9SF3 TM9SF4 TMED10 TMEM201 TMEM33 TMEM43 TMEM97 TMTC3 TOMM70 TPST2 TRAM1 TUBA1A TUBA3D TUBA4A TUBB6 UBB UGDH UGT8 USP7 UXS1 VAPA VCP VDAC1 VDAC2 VDAC3 VTI1B WDR33 WTAP XPO1 XRCC5 YIPF6 ZFPL1 ZNF326

Column: ppat.1013626.s006.xlsx-U2OS_Sne_SneRING_vsU2OS_SneRING-Gene_names
Genes (182): ABCD3 ABCF1 ABHD12 AMIGO2 ARHGEF2 ASPH ATP1A1 ATP1B1 ATP1B3 ATP5F1A ATP5F1B ATP5F1C ATP5PB ATP5PD ATP5PF ATP5PO B3GAT3 BCAP29 BCAP31 BSG C6orf120 CANT1 CAV1 CCAR1 CCAR2 CCPG1 CD44 CDC42EP1 CHCHD3 CHP1 CKAP4 CLN6 CLPTM1L COX4I1 COX5A COX5B COX6A1 COX7A2 CSE1L CSNK1G2 CYC1 DDOST DHRS2 DNAJA3 DNAJC11 DNAJC9 DPY19L1 DRG1 EBP EIF3E EIF3L EIF3M EIF5B ENDOD1 EPHA2 ERLIN1 ERLIN2 EXOG EXTL2 FADS2 FAM20B FAR1 FLOT1 FUT8 GALNT16 GALNT2 GID8 GLCE GOLIM4 GOLM1 GPAA1 GPAT3 GPX8 GSN H1-2 HACD3 HADHA HADHB HRH1 HS2ST1 ITGA3 ITGB1 KTN1 LAMTOR5 LBR LETMD1 LRPPRC LRRC59 MGAT2 MGST3 MRPS22 MT-CO2 MYO1B NDUFA8 NDUFA9 NDUFB10 NDUFB4 NDUFB5 NDUFB9 NDUFS1 NDUFS2 NDUFS4 NDUFS6 NUDT21 OCIAD2 OTUD4 PFKFB2 PHB1 PHB2 PIGK PIGS PIGT PIGU PIP4P1 PLAU PLGRKT PPIB PRKDC QSOX2 RAC1 RAP1A RBM5 RBM6 RCL1 RDH11 RER1 RPN1 RPN2 RRP12 SAMM50 SCD5 SEC22B SEC62 SEMA7A SF3A3 SF3B1 SGPL1 SLC16A1 SLC2A1 SLC30A1 SLC30A7 SLC38A2 SLC39A10 SLC39A14 SLC39A6 SLC39A7 SLC3A2 SMARCC1 SNRPC SOAT1 SPCS1 SPCS2 SPCS3 SPTAN1 SPTBN1 SQSTM1 SSR4 STEAP3 STOML2 STUB1 STX12 SUN1 SUN2 THY1 TM9SF4 TMED10 TMEM201 TMEM43 TMEM97 TMOD3 TMTC3 TPST2 TSLIG3B U2SURP UGT8 UXS1 VAPA VDAC1 VTI1B WTAP ZFP36L1 ZFPL1
